Paper: PMC11788434
Source: Rummagene, which extracts columns of genes from supplementary tables. Genes are given as human symbols even where the study used another organism, and not in the table's order.

Column: 41598_2025_86950_MOESM1_ESM.pdf-2-COL10A1
Genes (24): ALOX15, APOD, CD69, CSPG4, DUSP1, ESAM, FOS, ITGA7, JUN, LDHB, LRATD2, MCAM, MMP11, NCR3, NOSIP, PLEK, SELL, SLC4A10, SPON2, TCF7, TLE5, TNFRSF4, TYROBP, UPK3B

Column: 41598_2025_86950_MOESM1_ESM.pdf-4-MTSS1
Genes (7): BCL11B, CD3G, GPBAR1, IFITM2, LCK, NCOR2, TCF7L2
